Source: Rummagene, which extracts columns of genes from supplementary tables. Genes are given as human symbols even where the study used another organism, and not in the table's order.

Genes (1095): ABCE1, ABCF1, ABCF2, ABI1, ACACA, ACACB, ACAD9, ACADVL, ACLY, ACOT9, ACTC1, ACTL6A, ACTR3, ADAM9, ADAMTS1, ADAR, ADARB1, ADD1, ADD3, AFF4, AFG3L2, AGK, AGTRAP, AHNAK, AIFM1, AIMP1, AIMP2, ALB, ALDH3A2, ALDOA, ALDOC, ALKBH4, ALKBH5, ALPK2, ALYREF, ANGEL1, ANGPTL4, ANKHD1, ANKRD17, ANKZF1, ANLN, ANP32B, AP2A1, AP2A2, AP2B1, AP2M1, API5, APTX, AQR, ARCN1, AREG, ARF4, ARGLU1, ARL6IP1, ARL6IP4, ARPC1B, ASCC1, ASCC2, ASCC3, ASPH, ATAD3A, ATP1A1, ATP1A4, ATP2A2, ATP5F1A, ATP5F1B, ATP5F1C, ATP5MK, ATXN2, ATXN2L, B3GAT3, BAG3, BAIAP2, BAIAP2L1, BCAP31, BCAS2, BCKDK, BCLAF1, BICC1, BLM, BMI1, BRI3BP, BUB3, BUD13, BUD31, C1orf116, C1orf122, C6orf132, CAAP1, CALU, CAMSAP3, CAPN1, CAPRIN1, CARS1, CASC3, CBX4, CCAR1, CCAR2, CCDC124, CCDC178, CCDC47, CCDC54, CCDC59, CCDC8, CCN1, CCNC, CCT2, CCT3, CCT4, CCT5, CCT6A, CCT7, CCT8, CD2BP2, CDC20, CDC42, CDC5L, CDK5RAP3, CDK9, CDKN2AIP, CEBPZ, CELF1, CEMIP, CEP170, CETN3, CFAP20, CFAP97, CGGBP1, CHERP, CHTOP, CIRBP, CIZ1, CKAP2, CKAP4, CKAP5, CLASP2, CLIP2, CLPB, CLTCL1, CMAS, CMTR1, CMTR2, CNBP, CNP, COL1A1, COL4A1, COPA, COPB2, CORO1A, CORO1C, CORO7, COXFA4, CPEB4, CPSF1, CPSF2, CPSF3, CPSF4, CPSF6, CPSF7, CPT1A, CRNKL1, CROCC, CRYAA, CRYAB, CRYZ, CS, CSDE1, CSNK1A1L, CSTF1, CSTF2, CSTF2T, CTNND1, CUL4A, CYFIP1, DAD1, DAP3, DARS1, DAZAP1, DBN1, DDB1, DDHD1, DDOST, DDRGK1, DDX1, DDX17, DDX18, DDX20, DDX23, DDX24, DDX39B, DDX3Y, DDX41, DDX47, DDX5, DDX50, DDX52, DDX55, DDX56, DDX6, DECR1, DECR2, DENR, DGCR8, DHCR24, DHCR7, DHX15, DHX16, DHX29, DHX30, DHX36, DHX57, DHX8, DHX9, DICER1, DIDO1, DIMT1, DIS3, DKC1, DLST, DMAP1, DNAJA3, DNAJB1, DNAJB8, DNAJB9, DNAJC1, DNAJC10, DNAJC13, DNAJC19, DNAJC2, DNAJC8, DNAJC9, DNMT1, DNTTIP1, DPM1, DRG1, DSG1, DSP, DTD1, DTX3L, DTYMK, DXO, DYNC1H1, DYNC1I2, DYNC1LI2, DYNLL1, EBNA1BP2, ECI2, ECT2, EDC3, EDC4, EDF1, EEF1A2, EEF1D, EEF1E1, EEF1G, EEF2, EEFSEC, EFTUD2, EGLN1, EHHADH, EIF1AX, EIF2A, EIF2AK2, EIF2B2, EIF2B4, EIF2D, EIF2S1, EIF2S2, EIF3L, EIF3M, EIF4A1, EIF4A2, EIF4E, EIF4E2, EIF4EBP2, EIF4ENIF1, EIF4G1, EIF4G2, EIF4G3, EIF4H, EIF5B, ELAVL1, ELOA, ELOC, EMC8, EMD, EMG1, EML3, EML4, EML5, ENO1, EPB41L1, EPRS1, ERCC3, ERH, ERI3, ERLIN2, ESRP2, EVC, EWSR1, EXOC4, EXOSC1, EXOSC10, EXOSC4, EXOSC8, EXOSC9, EZR, FAM120A, FAM184A, FAR1, FARSA, FARSB, FASTKD4, FAT1, FBL, FEN1, FKBP8, FMR1, FN1, FNBP4, FRG1, FUBP1, FUBP3, FUS, FXR1, FXR2, G3BP1, G3BP2, GAR1, GATAD2B, GCN1, GDF15, GEMIN4, GEMIN5, GEMIN6, GEMIN7, GIGYF1, GIGYF2, GLCE, GLUD1, GNB1, GNL3, GNL3L, GOLGA2, GPNMB, GRB7, GREM1, GRSF1, GRWD1, GSK3B, GTF2B, GTF2F2, GTF2H1, GTF2H4, GTF2I, GTF3C3, GTPBP1, GTPBP4, H1-0, H1-10, H1-2, H1-4, H1-5, H2AC14, H2BC3, HABP4, HACD3, HADHA, HADHB, HARS1, HBS1L, HCFC1, HDAC2, HDGFL2, HDLBP, HELZ, HELZ2, HKDC1, HLTF, HMGA1, HMGB2, HMGN1, HMMR, HNRNPA0, HNRNPC, HNRNPD, HNRNPDL, HNRNPH1, HNRNPH2, HNRNPH3, HNRNPL, HNRNPLL, HNRNPM, HNRNPR, HNRNPU, HNRNPUL1, HNRNPUL2, HP1BP3, HS2ST1, HSD17B12, HSD17B4, HSP90AB1, HSP90B1, HSPA14, HSPA5, HSPA9, HSPB1, HSPD1, IARS1, IDH1, IDH2, IFI16, IGF2BP2, IGF2BP3, IGFBP3, IK, IKBIP, ILF3, IMMT, INIP, INTS1, INTS12, INTS13, INTS3, INVS, IQGAP1, IQGAP3, ISY1, ITCH, IYD, JUP, KARS1, KDM1A, KHDRBS1, KHSRP, KIF23, KIF2A, KIF2C, KIFC1, KMT2D, KPNA1, KPNA2, KPRP, KRI1, KRT1, KRT10, KRT14, KRT16, KRT17, KRT19, KRT2, KRT27, KRT5, KRT72, KRT73, KRT75, KRT76, KRT78, KRT80, KRT9, KTN1, LACTB, LAD1, LAMB1, LAMB3, LAMC2, LARP1, LARP4, LARP4B, LARP7, LARS1, LBR, LENG8, LETM1, LGALS3BP, LIG3, LIMA1, LLGL2, LMNA, LMNB1, LMO7, LONP2, LRPAP1, LRRC47, LRRC59, LSG1, LSM12, LSM6, LUC7L, LUC7L2, LUC7L3, LUZP1, LYAR, MACF1, MAGOH, MAGT1, MANF, MAP1B, MAP4, MAP7, MARK2, MARS1, MATR3, MBNL1, MBOAT7, MCAT, MCCC1, MCCC2, MCRIP2, ME2, MECR, MED1, MED12, MED13, MED14, MED17, MED29, MED31, MED4, MED8, METAP1, METTL16, MICU1, MIDEAS, MINK1, MIOS, MKI67, MKRN2, MMRN2, MOGS, MORF4L2, MOV10, MPG, MPRIP, MRGBP, MRPL10, MRPL12, MRPL46, MRPL55, MRPL58, MRPS11, MRPS23, MRPS7, MRPS9, MRRF, MSH2, MSH3, MSI2, MSN, MTDH, MTFMT, MTFR1, MTHFD1, MTHFD1L, MTHFD2, MTPAP, MTREX, MVP, MYEF2, MYH10, MYH9, MYL12A, MYL6B, MYO1D, N4BP3, NAF1, NAP1L4, NARS1, NAT10, NCAPD2, NCAPH, NCAPH2, NCBP1, NCBP2, NCBP3, NCKAP1, NCOA5, NCOR1, NCOR2, NELFA, NELFB, NELFCD, NELFE, NEMF, NFX1, NFXL1, NHP2, NIFK, NIPSNAP1, NKRF, NMT1, NOC2L, NOL6, NOLC1, NOP2, NOP56, NOP58, NOSIP, NPM1, NPM3, NPNT, NSUN2, NSUN5, NTPCR, NUCLEOLIN, NUDT21, NUFIP2, NUMA1, NUP153, NUP214, NUP88, NUP98, NUSAP1, NXF1, OARD1, OAS3, OCIAD2, ODAD4, OGT, OTUD4, PA2G4, PABPC1, PABPC4, PABPN1, PAF1, PARN, PARP1, PARP12, PARP9, PARVA, PATL1, PC, PCBP1, PCCA, PCCB, PCF11, PCID2, PCIF1, PCM1, PDCD11, PDCD4, PDE3A, PDS5A, PDS5B, PEX11B, PFKFB2, PFKM, PFN1, PGAM5, PGD, PHAX, PHB2, PHF3, PHF5A, PHF6, PHF8, PHGDH, PHLDB1, PHLDB2, PHYKPL, PIH1D1, PIK3C2A, PINX1, PIP5K1A, PKN3, PKP2, PKP3, PKP4, PLCB3, PLCD3, PLEC, PLEKHA5, PLRG1, PNKP, PNO1, PNPT1, POLB, POLD1, POLDIP3, POLQ, POLR1A, POLR1B, POLR1C, POLR1E, POLR1F, POLR1H, POLR2E, POLR2H, POLR3A, POLR3B, POLR3C, POLR3D, POLR3E, POLR3H, POMGNT2, PPAN, PPFIA1, PPIA, PPIL1, PPL, PPP1CA, PPP1CB, PPP1R10, PPP2CB, PPP2R1A, PQBP1, PRC1, PRDX1, PREX1, PRKDC, PRMT1, PRPF19, PRPF31, PRPF4, PRPF40A, PRPF6, PRPF8, PRPS1L1, PRPSAP1, PRRC2B, PRSS23, PSIP1, PSPC1, PTBP1, PTBP3, PUF60, PUM1, PUM2, PURA, PURB, PWP1, PWP2, PYCR1, PYCR2, PYCR3, PYM1, QARS1, QKI, QSOX1, R3HDM1, RAC3, RACK1, RAD21, RAD50, RAE1, RALA, RANBP1, RANBP2, RARS1, RAVER1, RB1, RBBP7, RBFOX1, RBM10, RBM15, RBM17, RBM19, RBM25, RBM26, RBM27, RBM28, RBM3, RBM33, RBM34, RBM39, RBM42, RBM45, RBM47, RBM8A, RBMS2, RC3H1, RCC1, RCC2, RECQL, RFC1, RFC2, RFC3, RFC4, RFC5, RIGI, RING1, RIOX2, RNH1, RNMT, RNPC3, RO60, RPA1, RPA2, RPA3, RPAP3, RPL10L, RPL14, RPL18A, RPL19, RPL22L1, RPL26, RPL27, RPL30, RPL5, RPL8, RPLP2, RPN1, RPN2, RPP30, RPS13, RPS14, RPS15, RPS16, RPS19, RPS20, RPS21, RPS24, RPS29, RPS3A, RPS7, RPS8, RPSA, RRBP1, RRP1, RRP1B, RRP7A, RRP9, RSBN1, RSL1D1, RTCA, RTCB, RTRAF, RUVBL1, RUVBL2, RYR3, SACK1H, SAFB, SARNP, SART1, SART3, SCAMP3, SCAPER, SEC13, SEC22B, SEC61A1, SEC61B, SEC62, SEH1L, SEPTIN11, SEPTIN2, SEPTIN7, SEPTIN8, SEPTIN9, SERBP1, SERPINE1, SETD3, SF1, SF3A1, SF3A2, SF3B1, SF3B2, SF3B3, SF3B4, SF3B5, SF3B6, SFPQ, SFXN1, SFXN3, SGPL1, SHANK1, SHB, SHMT2, SIK2, SLAIN2, SLC25A10, SLC25A11, SLC25A13, SLC25A22, SLC25A24, SLC25A3, SLC25A5, SLC25A6, SLC2A1, SLC35B2, SLC3A2, SLC7A5, SLIRP, SLTM, SMARCA5, SMARCE1, SMC1A, SMC2, SMC3, SMC4, SMCHD1, SMG6, SMNDC1, SND1, SNRNP200, SNRNP40, SNRNP70, SNRPA, SNRPA1, SNRPB, SNRPB2, SNRPD1, SNRPD2, SNRPD3, SNRPF, SNW1, SPATS2, SPATS2L, SPTAN1, SPTBN1, SPTLC1, SPTY2D1, SQOR, SQSTM1, SRBD1, SRP54, SRP68, SRP72, SRPRA, SRPRB, SRRM1, SRRM2, SRRT, SRSF1, SRSF2, SRSF3, SRSF5, SRSF6, SRSF7, SRSF9, SSB, SSBP1, SSR1, SSR4, SSRP1, STAU1, STAU2, STRAP, STRBP, STT3A, STT3B, SUMO2, SUN2, SUPT16H, SUPT20H, SUPT7L, SYMPK, SYNCRIP, SYNE2, TAF15, TAGLN2, TARBP2, TARS1, TBL1XR1, TBL2, TBL3, TBX3, TCEA1, TCERG1, TCOF1, TCP1, TDRD3, TECR, TERF2, TERF2IP, TEX15, TFAM, TFB2M, TGM2, THBS1, THOC1, THOC2, THOC3, THOC5, THOC6, THOC7, THRAP3, THYN1, TIA1, TIAL1, TIMM23, TJP1, TJP2, TKT, TMED9, TMPO, TNRC6A, TNRC6B, TOMM34, TOP1, TOP2A, TOP3B, TOR1AIP1, TPI1, TRA2B, TRAM1, TRIM25, TRIM26, TRIM27, TRIM28, TRIM29, TRIM3, TRIM56, TRIOBP, TRIP12, TRIR, TRMT1L, TRMT6, TSLIG2, TSLIG3B, TSR1, TTBK2, TUBA1A, TUBA1B, TUBA1C, TUBA4A, TUBB, TUBB2B, TUBB3, TUBB4B, TUBB6, TXLNA, TXLNG, U2AF1, U2AF2, UACA, UBA52, UBAP2, UBAP2L, UBTF, UFL1, UNK, UPF1, URI1, USP10, USP39, VAPA, VAPB, VARS1, VASP, VCAN, VDAC2, VIM, VKORC1, VWA8, WBP11, WDR11, WDR12, WDR24, WDR33, WDR36, WDR48, WDR5, WDR59, WDR76, WTAP, XAB2, XRCC1, XRCC5, XRCC6, XRN1, XRN2, YARS1, YBX2, YBX3, YLPM1, YME1L1, YTHDF1, YTHDF2, YTHDF3, YWHAG, YWHAH, YWHAZ, ZC3H14, ZC3H15, ZC3H18, ZC3H4, ZC3H7A, ZC3H7B, ZC3HAV1, ZCCHC14, ZFC3H1, ZFP36L1, ZFR, ZMAT3, ZNF207, ZNF277, ZNF326, ZNF346, ZNF385A, ZNF598, ZNF609, ZNF638, ZNF787, ZNF790, ZNF830
Column: mbio.02717-25-s0002.xlsx-Chlorocebus_sabaeus-Gene_Names; mbio.02717-25-s0002.xlsx-Chlorocebus_sabaeus-Gene_Names_1

Paper: PMC12977548
